Paper: PMC6778642
Gene lists read by software from the paper's tables and supplementary files (Rummagene). Names were converted to human gene symbols, whatever the organism studied; row order is not kept.

Column: CAS-110-3235-s004.xlsx-Sheet1-Unnamed_1
Caption: Click here for additional data file
Genes (71): AKT1 APC AR ARID1A ARID2 ATM BAP1 BRAF BRCA1 BRCA2 CCND1 CDK12 CDKN1A CDKN2A CHD1 CHEK2 CTNNB1 CUL3 EGFR ELOC EP300 ERBB3 ERCC2 FANCD2 FAT1 FBXW7 FGFR3 FOXA1 GNAS HRAS IDH1 KDM5C KDM6A KEAP1 KMT2C KMT2D KRAS MDM2 MED12 MET MLH1 MSH2 MTOR MYC NCOA2 NCOR1 NCOR2 NF2 NFE2L2 NKX3-1 NRAS PALB2 PBRM1 PIK3CA PIK3CB PIK3R1 PTEN RAD51B RAD51C RAD51D RB1 RSPO2 SETD2 SMARCB1 SPOP STAG2 TP53 TSC1 TSC2 VHL ZBTB16
